Paper: PMC12730678
Source: Rummagene, which extracts columns of genes from supplementary tables. Genes are given as human symbols even where the study used another organism, and not in the table's order.

Column: cancers-17-03929.nxml-Table_1-Selection_Pressure
Genes (12): ANKRD42 DHX29 EHMT2 FITM2 GRB7 HMGCR INO80C KMT2A PHF8 RAB10 TGFBR2 WRN
